Paper: PMC12846922 (part 2 of 3)
Source: Rummagene, which extracts columns of genes from supplementary tables. Genes are given as human symbols even where the study used another organism, and not in the table's order.

Column: 41388_2025_3662_MOESM2_ESM.xlsx-Table_S5-Table_S5_DEGs_regulated_by_EZH2_inhibitors_in_VCaP_cells_after_2_days_of_treatment_log₂FC_1_5_padj_0_01_related_to_Figure_5A
Genes (2477): A2ML1, AAMDC, AARD, AARS1, ABAT, ABCA1, ABCA13, ABCA3, ABCA4, ABCA7, ABCB11, ABCB6, ABCB8, ABCC2, ABCC5, ABCD1, ABCG2, ABCG4, ABHD1, ABHD14A, ABHD17B, ABHD3, ABHD4, ABLIM2, ACADVL, ACAP2, ACBD7, ACE2, ACER2, ACHE, ACLY, ACOT13, ACOX2, ACP3, ACP4, ACSF2, ACSL5, ACSM3, ACSM4, ACTL10, ACTL8, ACTN3, ACTRT3, ACY3, ADAM11, ADAM17, ADAM19, ADAM22, ADAM23, ADAMTS1, ADAMTS15, ADAMTS7, ADAMTSL1, ADAP1, ADAT2, ADCY1, ADGRB2, ADGRD1, ADGRF1, ADGRF4, ADISSP, ADM, ADM2, ADPRM, ADRA1A, ADRM1, AFAP1L1, AFAP1L2, AFMID, AGBL1, AGMAT, AGPAT4, AGRN, AGTPBP1, AGXT, AHNAK2, AHR, AIF1L, AIFM2, AJM1, AJUBA, AK5, AKAP1, AKAP6, AKR1B1, AKR1B10, AKR1C1, AKR1C2, AKR1C3, AKR1D1, AKR7A3, ALDH1B1, ALDH1L1, ALDH2, ALDH5A1, ALDH7A1, ALKBH6, ALOX12B, ALOX5, ALPK1, ALS2, ALS2CL, ALX4, AMER1, AMIGO2, AMN, ANG, ANGPT2, ANKEF1, ANKMY2, ANKRD18B, ANKRD23, ANKRD30B, ANKRD36C, ANKRD42, ANKRD53, ANKRD63, ANKS1B, ANLN, ANO1, ANO2, ANXA1, ANXA2, AP2B1, AP3B2, AP3S2, AP4B1, AP5B1, AP5Z1, APCDD1, APELA, APLN, APOBEC3A, APOBEC3D, APOL1, APOL2, AQP3, AREG, ARF4, ARHGAP11A, ARHGAP11B, ARHGAP20, ARHGAP22, ARHGAP25, ARHGAP28, ARHGAP29, ARHGAP31, ARHGAP35, ARHGAP42, ARHGAP44, ARHGAP45, ARHGEF10, ARHGEF2, ARHGEF35, ARHGEF39, ARID3B, ARK2C, ARL14, ARL4D, ARMC12, ARMCX3, ARMCX4, ARMH4, ARRDC3, ARRDC4, ARSH, ARSI, ASAP1, ASAP2, ASB13, ASB9, ASF1B, ASIC1, ASIP, ASNS, ASPH, ASPM, ASPNAT, ASTL, ASTN2, ASZ1, ATAD2, ATAD3C, ATAD5, ATCAY, ATF3, ATF4, ATF6B, ATG16L2, ATG4A, ATG9B, ATL1, ATOH1, ATOSA, ATP10D, ATP11A, ATP12A, ATP1A3, ATP1B1, ATP23, ATP2B2, ATP2B4, ATP6V0A1, ATP6V1A, ATP6V1B1, ATP7A, ATP8B3, ATXN1, AUNIP, AURKA, AURKB, AZGP1, AZI2, B3GALT4, B3GAT1, B3GNT4, B3GNT7, B4GALNT1, B4GALNT4, B4GALT2, BABAM1, BACH1, BACH2, BAG2, BAG3, BAHD1, BAMBI, BARD1, BBC3, BBIP1, BCAM, BCAN, BCAP31, BCAS1, BCAT1, BCHE, BCL10, BCL11A, BCL11B, BCL2L13, BCO1, BCO2, BEND3, BEND6, BEND7, BEST1, BEX2, BGN, BICC1, BIRC3, BIRC5, BLM, BLMH, BLOC1S2, BLVRB, BMERB1, BMP2K, BMP6, BMP8A, BMX, BNIP5, BOC, BORA, BRCA1, BRCA2, BRF2, BRI3BP, BRIP1, BSDC1, BTK, BTN2A2, BTN3A3, BUB1, BUB1B, C12orf75, C16orf54, C17orf107, C1QL1, C1QL4, C1QTNF1, C1QTNF6, C1S, C20orf96, C21orf58, C2CD4A, C2CD4C, C2orf72, C4orf46, C6orf62, C8orf34, C9orf40, C9orf72, CA5B, CA8, CABLES1, CABP1, CACNA1C, CACNA1I, CACNA1S, CACNA2D2, CACNA2D3, CACNB1, CACNB3, CACNG4, CAD, CADM1, CALB2, CALCA, CALCOCO2, CALHM4, CALY, CAMK1, CAMK2B, CAMK2G, CAMK2N1, CAMKV, CAMLG, CAMSAP1, CAP2, CAPN12, CAPN5, CAPN8, CAPS2, CARD6, CARD8, CARS1, CARTPT, CASKIN1, CASP10, CASP4, CASP6, CASQ1, CASTOR1, CATSPERQ, CATSPERZ, CBLB, CBLC, CBR1, CBR3, CC2D1B, CCDC106, CCDC126, CCDC138, CCDC141, CCDC159, CCDC177, CCDC183, CCDC186, CCDC28B, CCDC32, CCDC47, CCDC69, CCDC74A, CCDC78, CCDC81, CCDC82, CCDC85A, CCDC85B, CCDC86, CCDC87, CCDC88B, CCDC88C, CCL2, CCL20, CCL28, CCL8, CCN1, CCN2, CCNA2, CCNB1, CCNB2, CCNE2, CCNF, CCNJL, CCNO, CCPG1, CCSER2, CD163L1, CD164L2, CD200, CD55, CD6, CDC14B, CDC20, CDC25A, CDC37L1, CDC42EP5, CDC45, CDC6, CDC7, CDCA2, CDCA3, CDCA4, CDCA5, CDCA7, CDCA7L, CDCA8, CDH13, CDH17, CDH23, CDH3, CDK1, CDK2, CDK6, CDKL5, CDKN1A, CDKN1C, CDKN2AIP, CDKN2B, CDKN2C, CDKN3, CDSN, CDT1, CEACAM20, CEBPA, CEBPB, CEBPG, CELF6, CELSR2, CEMIP2, CENPA, CENPE, CENPF, CENPH, CENPI, CENPK, CENPM, CENPN, CENPU, CENPW, CEP126, CEP15, CEP152, CEP170B, CEP55, CERCAM, CERS1, CFAP119, CFAP184, CFAP206, CFAP20DC, CFAP46, CFB, CFD, CGN, CGREF1, CHAC1, CHAF1A, CHD7, CHDH, CHEK1, CHMP2B, CHORDC1, CHPF2, CHRD, CHRM1, CHRM3, CHRM4, CHRM5, CHRNA2, CHRNA4, CHST1, CHST15, CIMAP2, CIP2A, CISD3, CISH, CIT, CITED1, CKAP2, CKAP2L, CKB, CKMT1A, CKMT1B, CKS2, CLCC1, CLCF1, CLCN3, CLCN7, CLDN4, CLDN5, CLDND1, CLEC3B, CLIC2, CLIP1, CLIP4, CLMB, CLN6, CLSPN, CLSTN2, CLTB, CLU, CLUL1, CLYBL, CMKLR2, CMPK2, CMSS1, CMTM3, CNFN, CNIH2, CNKSR2, CNKSR3, CNNM1, CNP, CNTFR, CNTNAP1, CNTNAP2, COL16A1, COL17A1, COL1A1, COL24A1, COL26A1, COL4A1, COLEC12, COPZ2, COQ10B, COQ3, COQ8A, CORO6, COTL1, COXFA4L2, CPAMD8, CPEB1, CPLX1, CPNE2, CPNE7, CPNE8, CRABP1, CRABP2, CRACR2A, CRACR2B, CREB3, CREB3L1, CREB3L4, CREG2, CREM, CRHR2, CRIP2, CRISPLD1, CRTAC1, CRYAB, CRYBA2, CRYM, CRYZ, CSMD2, CSPG5, CTAGE1, CTAGE8, CTDP1, CTH, CTNNA1, CTSD, CTXN1, CUL7, CUX2, CXCL1, CXCL2, CXCL3, CXCL5, CXCL8, CXCR1, CYB5R1, CYB5R2, CYB5R4, CYP19A1, CYP26B1, CYP27B1, CYP2W1, CYP39A1, CYP3A5, CYP4B1, CYP4F11, CYP4F2, CYP4F22, CYP4F3, CYP4F8, CYP7A1, D2HGDH, DACT1, DAP3, DCBLD2, DCLK1, DCLRE1B, DCTN2, DCTN4, DCUN1D4, DDAH1, DDB2, DDIAS, DDIT3, DDIT4, DDN, DDO, DDX60L, DEDD2, DEF6, DEGS2, DENND2A, DENND2C, DEPDC1, DEPDC1B, DEPP1, DGAT2, DGKG, DGKH, DHDDS, DHDH, DHFR, DHRS11, DHX32, DIO3, DISP2, DISP3, DLG4, DLGAP1, DLGAP5, DLL1, DLL3, DLX1, DMBX1, DMGDH, DMRT3, DNA2, DNAAF2, DNAH8, DNAJA1, DNAJA4, DNAJB1, DNAJB2, DNAJB4, DNAJB6, DNAJB9, DNAJC12, DNAJC2, DNAJC22, DNASE1L3, DNER, DNM1, DNMT3B, DNTT, DNTTIP2, DOC2A, DOK1, DPH3, DPYSL4, DPYSL5, DRC1, DRC4, DSCC1, DSN1, DTL, DTNA, DTX4, DTYMK, DUSP1, DUSP10, DUSP14, DUSP15, DUSP5, DUSP9, DYNC1H1, DYNC1I1, DYNC2I2, DYSF, E2F1, E2F2, E2F7, E2F8, ECM1, ECT2, EEFSEC, EEIG1, EFCAB7, EFNA2, EFR3B, EGF, EGFL7, EGLN3, EGR1, EGR3, EHMT2, EID3, EIF4E3, ELAVL2, ELF3, ELFN1, ELFN2, ELOVL2, ELOVL6, EME1, EMID1, EMILIN3, EMP1, EMP2, ENC1, ENDOD1, ENDOG, ENHO, ENO2, ENOX1, ENTPD2, ENTPD3, ENTR1, ENTREP2, EPB41L3, EPB41L5, EPDR1, EPHA2, EPHA8, EPHB3, EPHB4, EPOP, ERCC6L, ERFE, ERG, ERGIC1, ERICH2, ERICH5, ERN1, ERO1B, ERRFI1, ERVMER34-1, ERVV-2, ESAM, ESCO2, ESPL1, ETNK2, ETV5, EVA1C, EXO1, EXOC8, EXOSC5, EYA1, EYA2, F12, FAABTP, FAAH, FADD, FADS2, FAM107A, FAM110C, FAM111B, FAM114A1, FAM124A, FAM135B, FAM13C, FAM163B, FAM171A2, FAM171B, FAM216A, FAM219A, FAM241B, FAM3D, FAM43B, FAM53A, FAM53B, FAM78A, FAM81A, FAM86B1, FANCA, FANCB, FANCI, FAS, FAT1, FBLN1, FBLN7, FBN1, FBXL2, FBXL8, FBXO2, FBXO30, FBXO32, FBXO36, FBXO43, FBXO6, FBXW10B, FEN1, FERMT1, FERMT2, FEZ1, FFAR2, FGB, FGD3, FGD6, FGF11, FGF19, FGFR3, FGFRL1, FGL1, FHIP2A, FHL2, FIGNL1, FJX1, FKBP1B, FKBP7, FLNC, FLOT2, FLRT1, FLRT3, FLT4, FLYWCH1, FMNL1, FMNL3, FMOD, FNDC10, FNDC4, FNDC8, FOS, FOSB, FOSL1, FOSL2, FOXE1, FOXG1, FOXL2NB, FOXM1, FOXQ1, FOXRED2, FOXS1, FPR1, FREM3, FRMD4A, FRMD6, FRMPD2, FRMPD3, FSIP1, FSTL1, FSTL3, FTH1, FTL, FXR1, FXR2, FXYD5, FYB2, FYRD1, FZD2, FZD7, G0S2, GAB2, GABARAPL1, GABBR2, GABRD, GADD45A, GADL1, GAL, GALNT10, GALNT12, GALNT16, GAREM1, GASK1A, GBA1, GBP3, GCKR, GCLC, GCLM, GCNT2, GCNT3, GCNT4, GCSH, GDAP1L1, GDAP2, GDF11, GDF15, GDPD1, GDPD3, GEM, GEMIN4, GFPT1, GGH, GGT1, GHITM, GHRHR, GINS1, GINS2, GINS3, GINS4, GIPR, GJA3, GJB2, GJB6, GK, GK3, GLA, GLB1L2, GLB1L3, GLI3, GLIPR2, GLIS3, GLRA3, GLRX3, GLS2, GMNN, GMPR, GNAO1, GNB3, GNB4, GNG13, GNG4, GNG7, GNMT, GNPDA2, GNS, GOLGA6L10, GOLGA6L4, GOLGA6L9, GP1BA, GPAT3, GPATCH2L, GPATCH3, GPC2, GPC4, GPNMB, GPR153, GPR158, GPR3, GPR39, GPR6, GPR75, GPR85, GPR88, GPRC5A, GPRC5B, GPRC5C, GPSM2, GPX2, GPX3, GRAMD1B, GREB1, GREM1, GREM2, GRHL1, GRHL3, GRIN1, GRIP2, GRM2, GSR, GSTA1, GSTO2, GTPBP2, GTSE1, GUCA2A, H2AC11, H2AC14, H2AC16, H2AC20, H2BC17, H2BC18, H2BC9, H3C7, H4C3, H4C8, HACD1, HAGHL, HASPIN, HAUS1, HAUS7, HBA1, HBEGF, HBM, HBP1, HBQ1, HCAR1, HCN4, HDHD3, HECW2, HELB, HELLS, HES4, HES6, HES7, HGS, HHEX, HHIPL2, HIC1, HILPDA, HLA-B, HLA-C, HLA-DMB, HLA-DQB1, HLA-DRB1, HLA-E, HLTF, HMG20B, HMGA1, HMGB1, HMGB2, HMGB3, HMGN2, HMMR, HMOX1, HNF1A, HOXA2, HOXA3, HOXA4, HOXA9, HOXB13, HOXC4, HOXC8, HOXC9, HOXD3, HOXD4, HOXD8, HPX, HRCT1, HRH1, HRH3, HS3ST3B1, HSD17B12, HSD17B6, HSF4, HSP90AA1, HSP90AB1, HSPA12A, HSPA12B, HSPA13, HSPA1A, HSPA1B, HSPA1L, HSPA4L, HSPA6, HSPA8, HSPB1, HSPB8, HSPD1, HSPE1, HSPH1, HTATIP2, HTR6, HTRA1, IARS1, ICAM1, ICAM3, ICAM4, IDE, IDH2, IER5, IFI27L2, IFI30, IFI44, IFIH1, IFIT2, IFIT3, IFIT5, IFNGR1, IFRD1, IFT140, IGF1, IGF2BP2, IGFBP2, IGFBP3, IGFBP4, IGFBP5, IGSF21, IGSF22, IGSF23, IGSF3, IGSF5, IKZF3, IL11, IL15, IL15RA, IL17RD, IL1R2, IL1RAPL1, IL1RN, IL20RB, IL2RG, IL32, IL36B, IL36RN, IL40, IL4R, IL6R, IL6ST, IMMP2L, IMPA2, INAFM2, INAVA, INCENP, INHBA, INKA2, INSIG2, INSRR, INSYN2A, INTU, IQCH, IQCN, IQGAP1, IQGAP2, IQGAP3, IRAK2, IRX3, ISCU, ISG20, ISOC2, ISX, ISYNA1, ITGA11, ITGA2B, ITGA5, ITGAM, ITGAV, ITK, ITPKA, ITPKC, ITPR3, IVL, IVNS1ABP, JAKMIP1, JAZF1, JHY, JMJD6, JMY, JOSD1, JOSD2, JPH1, JUN, JUND, KANK2, KBTBD8, KCMF1, KCNA1, KCNA2, KCNC1, KCND3, KCNE4, KCNH4, KCNJ12, KCNK12, KCNK13, KCNK5, KCNMA1, KCNMB4, KCNQ1, KCNQ3, KCNQ4, KCTD12, KCTD20, KCTD5, KCTD6, KCTD9, KDM2A, KHK, KIAA0040, KIAA0319, KIAA0513, KIAA1143, KIF11, KIF14, KIF15, KIF18B, KIF1B, KIF20A, KIF20B, KIF21A, KIF21B, KIF22, KIF24, KIF26A, KIF2C, KIF4A, KIFC1, KIRREL2, KISS1R, KLF2, KLF4, KLF6, KLHDC7A, KLHDC7B, KLHL21, KLHL23, KLHL3, KLHL41, KLK15, KLK2, KLK3, KLK4, KLRG2, KMO, KNL1, KREMEN2, KRT14, KRT6C, KRT75, KRTCAP3, KSR1, KSR2, KYAT1, L1CAM, L3HYPDH, LAG3, LAMA2, LAMB2, LAMB3, LAMC2, LAMP3, LAMP5, LARGE2, LARP4, LARP6, LASP1, LAYN, LCA5, LCA5L, LCK, LCN2, LDHA, LDHAL6B, LDHD, LDLRAD1, LDLRAD2, LEAP2, LFNG, LGALS3, LGALS8, LGI1, LGI2, LGI3, LHFPL2, LHFPL5, LHFPL6, LIAT1, LIMD2, LIMK1, LIN54, LIN7A, LIN9, LINGO1, LINGO3, LIPH, LIX1, LKAAEAR1, LMBRD2, LMCD1, LMLN, LMNA, LMNB1, LMNB2, LMO2, LMTK1, LMTK2, LMX1B, LNPK, LOC728392, LOX, LPAR3, LPIN1, LPL, LPXN, LRFN1, LRP10, LRP2, LRRC2, LRRC20, LRRC26, LRRC31, LRRC37B, LRRC66, LRRC8C, LRRC8E, LRRC9, LRRN1, LRRN2, LSM10, LSM2, LTBP4, LURAP1L, LY6E, LY96, LYAR, LYPD6, LYPD6B, LYSMD3, MAB21L3, MAB21L4, MACF1, MACO1, MACROD1, MAD2L1, MAF, MAFF, MAFG, MAFK, MAML2, MAMLD1, MAN1A1, MAN1A2, MAN1C1, MAN2B1, MAP1A, MAP1B, MAP1LC3B, MAP1LC3B2, MAP3K6, MAP3K8, MAP7D2, MAPK4, MAPRE2, MAPRE3, MARCKSL1, MARK1, MARS2, MAT1A, MATK, MATN2, MB, MBNL2, MCAM, MCCC2, MCIDAS, MCM10, MCM2, MCM3, MCM4, MCM5, MCM6, MCM7, MCM8, MDGA1, ME1, MED31, MEGF6, MELK, MEPE, MET, METRN, MEX3A, MFGE8, MFSD11, MGAT3, MGLL, MGST1, MIA2, MICA, MICAL2, MICALL2, MICB, MID2, MIDN, MIMS2, MINAR1, MIPEP, MKI67, MKNK2, MKX, MLLT11, MLXIPL, MME, MMP1, MMP10, MMP11, MMP13, MMP24, MMP28, MMS22L, MND1, MOCOS, MOK, MOV10L1, MPPED1, MPZ, MRAP2, MRM1, MRO, MROH1, MRPL16, MSANTD3, MSI1, MSMP, MSRB1, MSX2, MT1G, MTBP, MTFR2, MTHFD1, MTHFR, MTMR11, MTMR7, MTNR1A, MUC12, MUCL1, MX1, MXD1, MXD3, MXI1, MYB, MYBL1, MYBL2, MYBPC1, MYG1, MYH13, MYH14, MYH15, MYLK2, MYLK4, MYO18B, MYO19, MYO1E, MYO1G, MYO7A, MYOF, MYZAP, MZB1, NAB1, NABP1, NADK2, NAP1L2, NAPEPLD, NAV1, NBEAL2, NBPF1, NCALD, NCAPD3, NCAPG, NCAPG2, NCKAP5, NCMAP, NCOA7, NCR3LG1, NDC80, NDRG2, NEBL, NEDD4, NEFH, NEFL, NEIL3, NEK10, NEK2, NEMP2, NEU1, NEURL1B, NEURL3, NFATC1, NFE2L2, NFE2L3, NFIX, NFKB2, NFKBIB, NFKBIZ, NHERF2, NIBAN1, NIPSNAP3B, NKAIN1, NKD2, NKX2-1, NKX2-3, NLGN3, NLRC5, NMB, NME1, NME4, NME5, NMI, NMT2, NMU, NOCT, NOL3, NOS1, NOS3, NOTCH3, NOTUM, NOX1, NPC1, NPHS1, NPL, NPLOC4, NPPA, NPR2, NPR3, NPTX1, NPW, NPY, NPY2R, NQO1, NQO2, NR0B1, NR1I2, NR2C2AP, NR4A1, NR4A2, NREP, NRG2, NRG4, NRGN, NRIP3, NRL, NRN1L, NRSN1, NRTN, NRXN2, NSFL1C, NSG1, NT5DC2, NT5DC3, NT5M, NTF3, NTHL1, NTM, NTN3, NTN4, NTN5, NTRK2, NTSR2, NUAK2, NUDT1, NUDT6, NUDT8, NUF2, NUP35, NUSAP1, NWD1, NXPE3, NXPH1, NXPH3, NXPH4, NYAP2, OAF, OAS3, ODAD2, ODAD3, ODAM, ODF2, OIP5, OLAH, OLFM1, OLIG1, OMP, OPRK1, OPTN, OSBP2, OSBPL10, OSBPL1A, OSBPL9, OSCP1, OSER1, OSGEPL1, OSGIN1, OTOF, OTUD1, OVGP1, OXCT1, P2RX6, P2RY2, P2RY6, P4HA1, P4HA2, PACSIN1, PAFAH1B3, PAGR1, PALLD, PALM3, PANO1, PAQR4, PARM1, PARP10, PARP14, PARP4, PARP6, PARPBP, PAX5, PBK, PBX1, PBX4, PCDHA12, PCDHA13, PCDHB12, PCDHB5, PCLAF, PCNA, PCP4, PCSK1N, PCYT1A, PCYT1B, PDE1B, PDE4A, PDE4C, PDE6B, PDE7A, PDE8A, PDE8B, PDE9A, PDIA2, PDXP, PDZD2, PDZRN3, PEAR1, PELI2, PELI3, PELO, PF4, PFAS, PGCKA1, PGF, PGLYRP2, PGM2L1, PGPEP1, PGR, PHEX, PHF1, PHF11, PHF19, PHGR1, PHKB, PHLDA2, PHTF1, PI3, PI4K2A, PIDD1, PIF1, PIGA, PIGW, PIK3AP1, PIK3C2B, PIK3IP1, PIMREG, PITPNC1, PJVK, PKD1L2, PKD1L3, PKMYT1, PLA2G2A, PLA2G4E, PLAA, PLAAT2, PLAAT3, PLAC9, PLAU, PLCB2, PLCG2, PLD1, PLEKHB2, PLEKHG1, PLEKHG2, PLEKHG3, PLEKHG6, PLEKHH1, PLEKHH2, PLEKHM1, PLEKHM3, PLEKHO1, PLEKHO2, PLK1, PLK4, PLLP, PLPP2, PLPP4, PLPPR1, PLPPR4, PLS3, PLXNA4, PLXNB1, PLXND1, PM20D2, PMEPA1, PNKD, PNLIPRP3, PNMA3, PNPLA3, PNPLA8, PNRC1, POC1A, POC5, PODXL, POLD1, POLD4, POLE2, POLR1G, POLR3K, POMP, POP1, POPDC3, POTEF, POTEI, POU2F2, PPARG, PPARGC1B, PPIH, PPM1H, PPP1R14B, PPP1R15A, PPP1R18, PPP1R1A, PPP2R2C, PPP2R3B, PPP4R4, PPT2, PRAC1, PRAC2, PRADC1, PRAG1, PRAME, PRC1, PRDM4, PRDX1, PREX1, PRICKLE1, PRICKLE4, PRIM1, PRIMA1, PRKAR1B, PRKX, PRLHR, PROB1, PROCA1, PRPS2, PRR11, PRR15L, PRR36, PRR5L, PRRG4, PRRT2, PRRT4, PRSS22, PRSS23, PRSS3, PRSS36, PRTG, PRXL2B, PRXL2C, PSAP, PSD, PSMA2, PSMA3, PSMA5, PSMB2, PSMB3, PSMB4, PSMB5, PSMB7, PSMB9, PSMC1, PSMC2, PSMC3, PSMC3IP, PSMC4, PSMC5, PSMC6, PSMD1, PSMD11, PSMD12, PSMD13, PSMD14, PSMD2, PSMD4, PSMD6, PSME4, PSRC1, PTGR1, PTGS1, PTK6, PTP4A3, PTPRB, PTPRE, PTPRH, PTPRN, PTPRR, PTPRU, PTTG1, PUS1, PVALEF, PXDC1, PXDN, PXMP2, PXMP4, PYGL, PYROXD1, PYROXD2, QPRT, RAB11FIP5, RAB17, RAB24, RAB26, RAB39B, RAB3A, RAB9B, RACGAP1, RAD21L1, RAD51, RAD51AP1, RAD51C, RAD54B, RAD54L, RAET1L, RAI14, RAMP1, RANBP9, RAP1GAP, RAP2B, RAPGEFL1, RASAL1, RASD1, RASD2, RASGRP3, RASIP1, RASL10A, RASL10B, RASSF2, RASSF6, RB1CC1, RBBP8NL, RBCK1, RBL1, RBM11, RBM24, RBMS3, RBPMS, RCC1, RCL1, RCN3, RCOR2, RDH10, RDH16, RDM1, RECQL4, REEP1, REEP6, RELB, RELN, RERG, RET, RFC2, RFC3, RFC4, RFC5, RFLNB, RGL1, RGP1, RGS17, RGS4, RGS7BP, RGS9, RHBDD2, RHBDD3, RHBDF2, RHBDL1, RHCG, RHOBTB1, RIBC2, RIMBP3, RIMKLA, RIN2, RIOK3, RIPPLY3, RIT1, RLN1, RLN2, RMI2, RNASE4, RNASEH2A, RNASEL, RND3, RNF103, RNF11, RNF144A, RNF144B, RNF150, RNF181, RNF19B, RNF24, RNF6, ROBO3, ROM1, ROPN1B, RORA, RORB, ROS1, RPRML, RPS10, RPS6KA2, RPS6KA4, RPS6KA5, RPS6KC1, RRAGC, RRM2, RSPO4, RTCA, RTKN2, RTN3, RTN4R, RTN4RL1, RTN4RL2, RUMY2, RUMY4, RUNX2, RUSC1, RWDD2B, RXFP3, RYR1, S100A14, S100A2, S100A9, S100P, S1PR2, SACK1D, SACK1G, SAMD11, SAMD4B, SAMD9L, SANBR, SAP30, SAPCD2, SARAF, SAT1, SATB1, SBK1, SCARA3, SCARF2, SCFD2, SCGB1D2, SCGB2A1, SCLT1, SCN4B, SCPEP1, SCUBE1, SCUBE2, SCX, SDC1, SDC4, SDCBP, SDK1, SDK2, SDR42E1, SDR9C7, SEC14L5, SEC24D, SEL1L3, SELENOK, SELENOM, SELENOW, SEMA3C, SEMA6D, SEMA7A, SERPINA1, SERPINA11, SERPINA3, SERPINB5, SERPINB8, SERPINE2, SERPINH1, SERTAD1, SERTAD2, SERTAD4, SESN2, SEZ6, SFMBT2, SFTPA2, SFTPC, SFXN2, SFXN5, SGIP1, SGK2, SGO1, SGO2, SGPP1, SGTB, SH2B2, SH2B3, SH2D2A, SH3BP1, SH3BP4, SH3RF2, SH3RF3, SHC1, SHCBP1, SHISA3, SHISA6, SHISA8, SHMT1, SIAH3, SIGMAR1, SIX1, SIX5, SIX6, SKA1, SKA2, SKA3, SKIDA1, SKOR1, SLA, SLC10A7, SLC11A1, SLC12A4, SLC16A10, SLC16A13, SLC16A2, SLC16A5, SLC17A2, SLC17A4, SLC19A1, SLC1A2, SLC1A4, SLC20A2, SLC22A10, SLC22A15, SLC25A19, SLC25A23, SLC25A36, SLC25A51, SLC26A2, SLC27A3, SLC27A5, SLC29A1, SLC29A2, SLC2A4RG, SLC30A2, SLC30A7, SLC33A2, SLC35B2, SLC35F6, SLC35G2, SLC37A4, SLC38A2, SLC38A6, SLC39A2, SLC39A4, SLC3A2, SLC41A2, SLC43A1, SLC44A3, SLC45A1, SLC45A4, SLC46A3, SLC48A1, SLC4A4, SLC4A8, SLC51A, SLC5A10, SLC5A11, SLC5A6, SLC66A1, SLC67A1, SLC68A1, SLC6A8, SLC6A9, SLC75A1, SLC7A11, SLC7A5, SLC8B1, SLC9A3, SLC9A5, SLC9A9, SLC9D1, SLCO3A1, SLFN13, SLFN5, SLIT3, SLMAP, SMAD1, SMAGP, SMC1B, SMC2, SMIM24, SMIM3, SMKR1, SMO, SMOC2, SMPDL3B, SMTN, SMYD2, SNCB, SNCG, SNPH, SNX10, SNX22, SNX24, SNX29, SNX3, SNX9, SOBP, SOCS2, SOCS3, SOD1, SORBS1, SOSTDC1, SOWAHA, SOWAHB, SOX1, SOX13, SOX4, SOX6, SOX9, SP8, SPAG16, SPAG5, SPAG6, SPATA31G1, SPATA6, SPATS2, SPC24, SPC25, SPDEF, SPIN4, SPINK1, SPMIP6, SPNS2, SPNS3, SPOCK2, SPON2, SPP1, SPSB2, SPX, SQOR, SQSTM1, SRGAP3, SRPX, SRRM4, SRXN1, ST13, ST3GAL1, ST3GAL6, ST6GAL1, ST6GALNAC5, STAB2, STARD4, STARD5, STARD9, STC1, STEAP3, STEAP4, STK17A, STK32C, STK38L, STK40, STMN1, STMN3, STON1, STOX2, STRIP2, STS, STUM, STX11, STX3, STX4, STXBP6, STYK1, SUCO, SUGCT, SUSD4, SUSD5, SUV39H2, SVIL, SYCE2, SYNE2, SYNE3, SYNGR1, SYNGR4, SYT12, SYT17, SYT2, SYT3, SYTL2, TACC2, TACC3, TAF13, TAF1D, TAGLN2, TALDO1, TANGO2, TARP, TATDN1, TAX1BP1, TBC1D15, TBC1D17, TBC1D23, TBK1, TBX18, TBXT, TCAF2, TCHH, TCP11L2, TCTA, TDRD1, TEAD4, TEC, TEDC1, TERT, TES, TESC, TESK1, TET1, TEX14, TEX15, TEX29, TFDP2, TFE3, TFG, TFR2, TFRC, TGFBR3, TGIF2, TGM2, TGM4, THBD, THBS1, THEMIS2, THNSL1, THPO, THRA, TIAM1, TICRR, TIMELESS, TIMM8A, TIMP4, TINCR, TIPE1, TIRAP, TK1, TLCD1, TLCD2, TLCD3B, TLE2, TLL2, TLN2, TLR3, TLR4, TLR6, TLR9, TLX1, TM2D2, TMC3, TMC6, TMC7, TMCC2, TMCC3, TMED6, TMEM109, TMEM120B, TMEM121, TMEM130, TMEM132E, TMEM144, TMEM145, TMEM156, TMEM158, TMEM161A, TMEM167B, TMEM169, TMEM178A, TMEM179, TMEM190, TMEM200C, TMEM210, TMEM217, TMEM229B, TMEM236, TMEM237, TMEM238L, TMEM240, TMEM260, TMEM265, TMEM37, TMEM38A, TMEM44, TMEM52, TMEM62, TMEM86A, TMEM92, TMIE, TMPO, TMPRSS11E, TMPRSS11F, TMPRSS13, TMPRSS2, TMPRSS4, TMSB15A, TMT1A, TMTC4, TNF, TNFAIP3, TNFRSF10A, TNFRSF10B, TNFRSF1A, TNFRSF25, TNFRSF9, TNFSF9, TNKS, TNNI1, TNS1, TNS3, TOM1, TONSL, TOP2A, TOX3, TP53AIP1, TP73, TPBGL, TPX2, TRABD2A, TRAF4, TRAIP, TRAPPC2B, TREML4, TREX2, TRIB2, TRIB3, TRIM14, TRIM16, TRIM3, TRIM47, TRIM67, TRIM7, TRIP13, TRMT2B, TROAP, TRPM5, TRPM8, TRPT1, TRPV3, TSC22D2, TSPAN10, TSPAN2, TSPAN32, TSPAN4, TSPAN5, TSPEAR, TSPYL2, TTBK2, TTC1, TTC12, TTC16, TTC22, TTC39A, TTF2, TTK, TTLL12, TTLL7, TTYH2, TUBA3D, TUBA3E, TUBB3, TUBB4A, TUBB6, TULP2, TXNDC17, TXNIP, TXNL1, TXNRD1, TYMS, UBB, UBC, UBE2C, UBE2O, UBE2S, UBE2T, UBL3, UBQLN1, UBR3, UBR4, UBTD1, UBXN4, UCHL1, UCN, UFD1, UGDH, UGT1A3, UGT1A6, UGT2B10, UGT2B15, UGT2B4, UGT3A2, UHRF1, ULBP1, ULBP2, ULK4, UNC5A, UNC93B1, UNKL, UPB1, UPP1, USP18, USP2, USP38, USP5, USP54, VAMP8, VASH1, VAT1, VEGFA, VEGFB, VGF, VMP1, VPS37A, VRK1, VSIG1, VSTM2L, VTN, VWA1, VWA2, VWA5B1, VWA7, VWCE, VWF, WARS1, WAS, WBP2, WDHD1, WDR26, WDR44, WDR76, WHRN, WIPF3, WIPI1, WNK4, WNT10B, WNT5B, WNT7B, WNT8B, WNT9A, WSCD1, XPOT, XRCC2, XYLT1, YPEL5, ZBTB12, ZBTB21, ZBTB46, ZBTB47, ZBTB49, ZBTB7B, ZBTB7C, ZBTB8B, ZC4H2, ZCCHC18, ZCWPW1, ZEB1, ZFAND2A, ZFAND3, ZFAND5, ZFHX2, ZFP36, ZFP37, ZFP69B, ZFYVE1, ZGRF1, ZIC3, ZMYND15, ZNF10, ZNF165, ZNF169, ZNF189, ZNF222, ZNF229, ZNF233, ZNF234, ZNF235, ZNF277, ZNF296, ZNF362, ZNF365, ZNF367, ZNF426, ZNF462, ZNF483, ZNF484, ZNF485, ZNF519, ZNF536, ZNF541, ZNF558, ZNF589, ZNF610, ZNF618, ZNF641, ZNF674, ZNF730, ZNF823, ZNF835, ZNF850, ZNF878, ZNF883, ZNF90, ZP3, ZPLD1, ZSCAN26, ZWILCH, ZWINT, ZXDB, ZYG11A

Column: 41388_2025_3662_MOESM2_ESM.xlsx-Table_S6-Table_S6_DEGs_regulated_by_EZH2_inhibitors_in_22RV1_cells_after_2_days_of_treatment_log₂FC_1_5_padj_0_01_related_to_Figure_S5A
Genes (864): ABCA12, ABCB1, ABCG1, ABCG2, ABHD4, ACBD7, ACHE, ACOT13, ACSL5, ACY3, ADAM11, ADAM23, ADAM33, ADCY4, ADM, ADM5, AGR2, AIFM2, AKAP12, AKR1C1, AKR1C2, ALDH2, ALDH5A1, ALKBH6, ALPL, ALS2CL, AMH, ANKEF1, ANLN, ANXA1, ANXA2, APOBEC3B, APOE, APOH, APOL2, AQP3, ARAP3, AREG, ARHGAP11A, ARHGAP11B, ARHGAP22, ARHGAP42, ARHGDIG, ARHGEF2, ARHGEF39, ARL9, ARRDC4, ASAP3, ASB9, ASF1B, ASPM, ASXL3, ATAD2, ATAD5, ATF3, ATG16L2, ATOH1, ATP13A4, ATP2A3, ATP2B4, ATP8B3, AURKB, AZIN2, B4GALNT1, B4GALNT4, BAG2, BAMBI, BARD1, BASP1, BCAN, BCHE, BCO1, BEST1, BEST2, BHLHE40, BIN1, BIRC5, BLM, BLVRB, BMERB1, BMP4, BMX, BRCA1, BRCA2, BRF2, BRICD5, BRIP1, BRME1, BUB1B, C10orf105, C21orf58, C2CD4A, C3orf18, C4orf46, CACNA1H, CACNA1I, CALB1, CALCA, CALCRL, CALY, CAMKV, CAPN2, CAPN5, CAPN8, CAPS2, CASP4, CASP8, CBR1, CBR3, CCDC15, CCDC159, CCDC177, CCDC184, CCDC68, CCDC80, CCKBR, CCNA2, CCNB1, CCNB2, CCNB3, CCPG1, CD163L1, CD44, CD55, CD68, CDC20, CDC25A, CDC25C, CDC45, CDC6, CDC7, CDCA2, CDCA3, CDCA4, CDCA5, CDCA7, CDH10, CDH12, CDH15, CDHR1, CDK1, CDK2, CDKN1A, CDKN2C, CDT1, CENPF, CENPH, CENPI, CENPK, CENPM, CENPP, CENPU, CENPV, CEP126, CFAP206, CFAP300, CFAP47, CFAP61, CGA, CHAC1, CHAF1A, CHAF1B, CHD5, CHGA, CHGB, CHST6, CIP2A, CIT, CLRN3, CLSPN, CLSTN3, COL14A1, COL16A1, COL21A1, COL2A1, COL6A1, COL6A3, COPZ2, CPEB4, CPN1, CRB1, CREM, CRYBA2, CSPG5, CT45A10, CTIF, CTSD, CX3CL1, CYB5R1, CYP1A1, CYP1B1, CYP2C8, CYP3A5, CYP4F3, DAAM2, DACT3, DDC, DDIT3, DDIT4, DDX11, DENND3, DEPDC1, DEPDC1B, DERL3, DGKB, DHFR, DIAPH3, DIO2, DIRAS2, DLGAP5, DLL1, DMC1, DMGDH, DNAAF11, DNAAF19, DNAAF9, DNAI1, DNAI3, DNAI7, DNAJB2, DNAJC12, DNMT3B, DOK3, DPYSL4, DSC2, DSCC1, DTL, DUSP15, DUSP4, DUSP5, DUT, DYNC1I1, DYSF, E2F1, E2F2, E2F7, E2F8, EBF1, EBF2, ECEL1, ECM1, ECT2, EFNA2, EGF, EGFL7, EGLN3, EID3, EIF4E3, ELF3, EME1, EMILIN2, EMP2, ENTPD8, EPAS1, EPB41L3, EPDR1, ERFE, ERRFI1, ERVMER34-1, ESCO2, ESPL1, ESPNL, ESR2, ETNK2, ETV5, EXO1, EZHIP, F3, FABP7, FAM110C, FAM171A2, FAM177B, FAM219A, FAM241B, FAM43A, FAM81B, FANCA, FANCD2, FANCI, FANK1, FBLN1, FBLN7, FBN3, FBXO2, FBXO36, FBXO43, FEN1, FEZ1, FEZF1, FGFR3, FGL1, FIGNL1, FLRT2, FLT4, FLVCR2, FOSL1, FOXA3, FOXC1, FOXM1, FRMPD2, FRZB, FST, FSTL5, FTL, FXYD5, GAB2, GABARAPL1, GABRA2, GABRG2, GABRQ, GADD45A, GADD45G, GALNT6, GC, GCLM, GCNT3, GDF15, GDPD5, GEM, GGH, GINS1, GINS2, GINS3, GINS4, GIPR, GJB1, GJC1, GLDN, GNG13, GNRH2, GOLGA7B, GP1BA, GPAT3, GPNMB, GPR137C, GPRC5A, GPRIN3, GPX3, GPX7, GRHL3, GRM2, GSN, GTSE1, H2AC11, H2BC11, H2BC12, H2BC21, H3C6, H4C5, H4C8, HACD1, HASPIN, HAVCR1, HECW2, HELB, HELLS, HES2, HEY1, HFE, HHIPL2, HHLA2, HJURP, HKDC1, HLA-B, HLA-C, HMMR, HMOX1, HNF1B, HOXA1, HOXA9, HROB, HSPA12A, HSPA1A, HSPB8, HTATIP2, ICAM1, IFI27L2, IFI44, IGFN1, IL12RB2, IL15RA, IL6R, ILDR2, INHBA, IQGAP3, ISG20, ISL2, ITGA2B, ITGA4, JAKMIP3, JOSD2, KANK2, KCND2, KCNH4, KCNJ8, KCNK3, KCTD6, KDM5B, KHK, KIAA0319, KIAA0513, KIAA1217, KIF11, KIF14, KIF15, KIF18B, KIF20A, KIF21B, KIF24, KIF2C, KIFC1, KIRREL2, KLF2, KNL1, KNTC1, L1CAM, LACC1, LAMB3, LAMC2, LAMP3, LARP6, LBH, LCTL, LDLRAD1, LENEP, LHX5, LIG1, LITAF, LMNB1, LMO2, LMOD1, LOC728392, LRATD1, LRGUK, LRP1B, LRRC43, LRRC8C, LRRN2, LRRTM1, LURAP1L, LUZP2, LXN, LYPD3, MAD2L1, MAFF, MAGEL2, MAN2B1, MAP1B, MAPK4, MAPRE2, MAPRE3, MARK1, MATK, MCF2L, MCM10, MCM2, MCM3, MCM4, MCM5, MCM6, MCM7, MCM8, MCOLN2, MDFI, MDGA1, ME1, MEGF10, MELK, MICALL2, MISP, MKI67, MLLT11, MLNR, MMD, MME, MMP1, MMS22L, MND1, MNX1, MPZ, MR1, MRAS, MRO, MSN, MSRA, MSX1, MT1G, MTBP, MTHFR, MTURN, MUC19, MUC4, MX1, MX2, MXD3, MYB, MYBL2, MYH14, MYLK, NAP1L2, NAP1L3, NCAPG, NCAPG2, NCAPH, NCKAP5L, NDC80, NDRG1, NEBL, NEIL3, NFATC1, NGFR, NIBAN1, NKAIN1, NLRC5, NLRP1, NLRP4, NME5, NMI, NMU, NOXRED1, NPHS1, NPL, NPR2, NPTX1, NPY2R, NQO1, NQO2, NR4A2, NRGN, NRK, NRM, NT5M, NTNG2, NUDT7, NUF2, NUSAP1, NXPE3, OAS3, OIP5, ORC6, OSGIN1, OSMR, P2RX6, P2RY6, PALLD, PALM3, PANO1, PANX2, PARP11, PARP6, PASK, PBK, PBLD, PCDH12, PCDHAC1, PCLAF, PCNA, PCYT1A, PCYT1B, PDE1B, PDE2A, PDE3B, PDIA2, PDK4, PDZK1IP1, PEAR1, PFN2, PGC, PGPEP1, PIF1, PIM1, PIMREG, PKDREJ, PKMYT1, PLA2G4A, PLA2G4F, PLCL1, PLD1, PLEKHB1, PLEKHH2, PLK1, PLK4, PLPP2, PLTP, PMFBP1, PNMA8A, POLD4, POLE2, POLQ, POPDC3, POU2F3, PPARGC1A, PPP2R2C, PRAM1, PRC1, PRDM1, PRDM11, PRDX1, PRICKLE1, PRKCG, PRKCH, PRKG2, PROCA1, PRODH, PRR29, PRRT2, PRRT4, PRSS22, PRSS3, PRSS50, PRXL2C, PSAP, PSMB7, PSMC4, PSRC1, PTGFR, PTGS2, PTPRD, PTPRH, PTPRM, PTPRN, PTTG1, PYGB, QPCT, RAB39B, RAB9B, RACGAP1, RAD51, RAD51AP1, RAD54B, RAD54L, RAD9B, RAI2, RASA3, RASGEF1C, RASSF6, RBKS, RBL1, RCN3, RDH5, RECQL4, REEP1, RELN, RFC2, RFC4, RFLNB, RHCE, RHOB, RIBC1, RIPPLY3, RMI2, RNASEH2A, RNASEL, RNF223, ROM1, RORC, RPRML, RPS6KA2, RPS6KC1, RRM2, RSAD2, RSPH4A, RTKN2, RUMY1, RUMY2, RUMY3, RUMY4, RUNX1, RYR1, S100A2, S100P, S1PR3, SACK1D, SACK1G, SAMD5, SAPCD2, SATB1, SCARA5, SCGN, SCIN, SCN4A, SCPEP1, SCRT1, SDR42E1, SEC24D, SECTM1, SEL1L3, SEMA3G, SEMA6B, SERPINB5, SERPINB8, SESN2, SGK1, SGO1, SH2D3C, SH3BGR, SH3BP4, SHC4, SHISA4, SHISA8, SI, SIK1, SKA1, SKA3, SLC16A6, SLC16A9, SLC22A15, SLC38A6, SLC43A3, SLC45A1, SLC46A3, SLC5A1, SLC5A10, SLC7A11, SLC9A9, SLCO2B1, SLFN5, SLITRK5, SMAD6, SMC2, SMC4, SMOC1, SNCG, SNPH, SNX10, SNX29, SORCS1, SOX2, SPAG5, SPART, SPATA31G1, SPC24, SPC25, SPEF1, SPEG, SPMIP6, SPOCK2, SPTSSB, SPX, SQOR, SQSTM1, SRXN1, STARD8, STK32A, STMN1, STMND1, STX1B, SULT2B1, SUSD5, SYT11, SYT14, SYT2, SYT3, TACC3, TAF13, TANGO2, TATDN1, TCAF2, TCF19, TCIM, TCP11L2, TCTA, TEDC2, TERT, TEX19, TF, TFAP2C, TFCP2L1, TFF2, THAP8, THEM5, THEMIS2, TICRR, TIMELESS, TIPARP, TK1, TLCD2, TLCD3B, TLR3, TLR6, TMEM150C, TMEM179, TMEM237, TMEM37, TMEM45B, TMEM61, TMEM86A, TMEM92, TMEM97, TMOD1, TMPO, TMSB15A, TNFRSF11B, TNFRSF13C, TNFRSF19, TNFRSF8, TNFSF9, TNS3, TONSL, TOP2A, TP53I3, TP53INP1, TPPP3, TPX2, TRAIP, TRIM67, TRIP13, TROAP, TRPV3, TSPAN9, TTC1, TTC16, TTC39A, TTK, TTLL7, TTPA, TUB, TUBA4A, TUBA4B, TUBB2B, TUBB4A, TXNRD1, TYMS, UBA7, UBE2C, UCHL1, UGT1A1, UHRF1, ULBP2, VASH2, VCX3A, VCX3B, VRK1, VWA5A, VWA7, WDR76, WNT2, WNT9A, XRCC2, YBX2, YPEL1, ZBTB18, ZBTB46, ZBTB8B, ZCWPW2, ZGRF1, ZNF197, ZNF222, ZNF233, ZNF365, ZNF367, ZNF492, ZNF516, ZNF519, ZNF681, ZNF695, ZNF724, ZNF726, ZNF729, ZNF730, ZNF738, ZPLD1, ZSWIM6, ZWINT
